Gene lists read by software from the paper's tables and supplementary files (Rummagene). Names were converted to human gene symbols, whatever the organism studied; row order is not kept.

Genes (11): IL10, CISH, CCL2, IL18, CCL5, IL6, CD83, PPP1CA, HMOX1, CD86, IDO1
Column: mmc1.pdf-0-Gene

Paper: PMC12296537
